Gene lists read by software from the paper's tables and supplementary files (Rummagene). Names were converted to human gene symbols, whatever the organism studied; row order is not kept.

Genes (9): ARID1A, WNT2B, GAPDH, TIMP2, E2F1, FGF5, MYC, GREM1, FSCN1
Column: DataSheet3.docx-2-Gene
Caption: Click here for additional data file

Genes (19): SMAD4, CDK4, TGIF2, COL4A6, TGFA, FGFR2, TGFBI, TGFBRAP1, HIPK1, ZNF678, HIPK2, FGF2, FGF11, TGFBR3, FGF3, FGF7, COL12A1, MMP24, COL26A1
Column: DataSheet4.xlsx-network-TGFBR1
Caption: Click here for additional data file

Genes (25): MMP15, ZNF678, ZNF616, MMP8, HIPK2, COL4A5, FGB, E2F1, PPARGC1A, FGF2, COL25A1, HMGB1, EGR1, LITAF, TGFBR3, CDK4, TGFBR1, FGFR1OP2, TGFB1I1, HIPK1, TGFBR2, MMP24, E2F6, COL4A6, COL9A1
Column: DataSheet4.xlsx-network-TGFA
Caption: Click here for additional data file

Paper: PMC9713816
